Paper: PMC5665418
Source: Rummagene, which extracts columns of genes from supplementary tables. Genes are given as human symbols even where the study used another organism, and not in the table's order.

Column: pone.0186405.s002.xlsx-S1_Table-Genes_Evaluated_that_are_in_the_TH17_IL17_pathway
Caption: www.wikipathways.org from the Th17 and IL-17 pathway, denoted IL-17 signaling pathway in homo sapiens (**S1 Table**)  Th17 and IL-17 pathway genes.List of genes evaluated as associated with Th17 and IL-17 pathway (Wikipathways https://www.wikipathways.org and pathway knowledge)(XLSX)  Click here for additional data file
Genes (56): PTGES2, TRAF3IP2, FLG2, GSK3B, RORC, CCL20, AKT1, IL36A, JAK1, SP1, IKBKB, IL25, MAPK1, IL17D, RELA, IL17RC, IL17RB, JAK2, IL17A, PIK3CA, IL17RE, IL22, IKBKG, MAP3K14, FLG, STAT3, IL17RD, TGFB1, IL17C, IL15, IL17F, CSNK2B, TYK2, IL23A, IL21, IL9, MAP3K7, TNFAIP3, IL12B, TRAF3, CEBPB, IL23R, NR1H4, IL20, NFKB1, AHR, MAPK3, CEBPD, TRAF6, IL6, CSNK2A1, IL17B, IL17RA, LCK, IL19, NFKBIB

Column: pone.0186405.s003.xlsx-S2_Table-Gene; pone.0186405.s009.xlsx-S8_Table-Proportion_of_binary_continuous_traits_with_80_power_to_identify_effects; pone.0186405.s005.xlsx-S4_Table-Gene
Caption: or associated with multiple common conditions with minor allele frequencies (MAF) greater than 0.5%. **S2 Table**  Previously reported genetic associations.Variants evaluated and traits reported as associated by combining data from multiple sources including the National Human Genome Research Institute (NHGRI) GWAS Catalog, the tables and supplementary materials of manuscripts archived in the NHGRI GWAS Catalog, and the database of Genotypes and Phenotypes (dbGaP), among others [5].(XLSX)  Click here for additional data file
Genes (7): TYK2, RORC, IL17RB, IL17F, IL17A, TRAF3IP2, IL23R

Column: pone.0186405.s004.xlsx-S3_Table-Gene
Caption: results for all seven variants with all 1254 traits are shown in Fig 1, **S3 Table**  Study association statistics.Association statistics (trait, description, gene, rs number, p-value, experiment wide q-value, number of cases, number of controls, OR and 95% confidence interval, number of participants, effect size and 95% confidence interval) from 23andMe analysis for traits with FDR significance level of 5%. We report OR for binary traits and effect sizes for quantitative traits including some traits that analyzed ordinal numbers.(XLSX)  Click here for additional data file
Genes (5): IL17RB, IL23R, TRAF3IP2, RORC, TYK2
